Source: Rummagene, which extracts columns of genes from supplementary tables. Genes are given as human symbols even where the study used another organism, and not in the table's order.

Genes (21): B2M, TAP1, STAT2, STAT1, RIGI, VSIR, BIRC3, ERV3-1, TAP2, DHX58, CD276, HLA-C, IFNL3, IFIH1, HLA-A, CD274, HLA-B, TRAF1, PDCD1LG2, HFE, IFNL2
Column: NIHMS1613951-supplement-1613951_Supp_Tab1-9.xlsx-Supplementary_Table_9-Supplementary_Table_9_-_Primers_for_qRT-PCR
Caption: involved in endocytosis, nuclear transport and export pathways (Fig. 4a,b; Extended Data Fig. 4a; **Supplementary Table 1**)

Paper: PMC7484128
